Paper: PMC11255700
Source: Rummagene, which extracts columns of genes from supplementary tables. Genes are given as human symbols even where the study used another organism, and not in the table's order.

Column: JAH3-13-e033544.nxml-Table_2-Protein_symbol
Genes (10): TFF2, CLSTN3, GAS1, B2M, SPON1, REG1A, EFEMP1, TIMP1, TFF3, SVEP1

Column: JAH3-13-e033544.nxml-Table_3-Protein_symbol
Genes (10): CLEC3B, CILP2, APOE, SERPINA4, AFM, CLEC4M, CPT1B, AHSP, CDH3, GHR

Column: JAH3-13-e033544-s001.pdf-0-Unnamed_0
Genes (34): TIMP1, B2M, SNRPA, HDGF, EPHA10, IL18, ECH1, MXI1, MAX, RSPO4, IL33R, SCARF2, REG1A, IGFLR1, TFF2, NPPB, TMPO, AFM, EFEMP1, GDF15, SERPINA4, APOE, GHR, CLSTN3, GAS1, CST3, OIT3, TFF3, SPON1, EDA2R, TNFRSF1A, AK2, SVEP1, MPG

Column: JAH3-13-e033544-s001.pdf-1-CILP2
Genes (36): HNRNPM, CLEC4M, TIMP2, TAGLN, C1QTNF1, RANBP3, MZB1, PAFAH1B2, TMEM185A, CPT1B, SLC14A2, EWSR1, FRZB, TREM1, SPON2, CILP, OSM, ELK3, CERT1, FOXM1, UNC5B, PTK7, SAXO6, CLEC3B, ABHD14A, QSOX1, IL21R, PDIA6, CDH3, RBM23, RMDN1, FKBP7, LY6G6C, LONP1, AHSP, IGFALS

Column: JAH3-13-e033544-s001.pdf-2-VWC2
Genes (33): WFDC2, CD226, SH3BP2, TMX3, FGG, MOCS3, SRSF7, PTEN, TNFRSF1B, FMR1, TPM2, UTS2B, GABARAPL1, PTGDS, PCDHB4, HNRNPA2B1, SIRPB2, ADAM11, NXF1, NECTIN2, PXDN, SRSF6, LTBP4, ERH, DPY30, IFNA2, HNRNPA1, CHMP3, ALKAL2, PTPN6, ST6GAL1, LYZ, CNDP1

Column: JAH3-13-e033544-s001.pdf-3-UBQLN4
Genes (37): VEGFD, HNRNPDL, NBL1, WFDC8, RNASE10, DUT, PSAPL1, IGFBP2, SMURF1, CA4, DDX39B, XCL1, CTSH, GCNT4, PHF3, NT5C2, ITPRIPL1, RBM3, CETP, BCL2L10, KLK6, TRA2B, AGER, IGFBP1, WSCD2, HNRNPH1, CD59, GMEB2, EPHA7, PCDHGA10, CRK, ANXA1, IL34, MTHFS, CCL1, NPS, PTK2B

Column: JAH3-13-e033544-s001.pdf-4-MED1
Genes (37): YBX1, UBTD2, PAXIP1, PCDHGA12, IGFL3, BCL2L1, PLAUR, HEXB, LTBR, APOF, C3, CNTNAP5, FOLH1, DEPP1, STAB2, FGF17, HYAL1, SDF2L1, RNASE6, PRB4, DEFA5, TXNDC5, RETN, BAMBI, RELT, APPL1, IL15RA, SLC3A1, KLK13, C9, GDF11, CD93, MTMR6, SUMO2, PPIL2, CACNA2D3, PDCD5

Column: JAH3-13-e033544-s001.pdf-5-IMPDH1
Genes (37): CGB7, SCP2D1, ST6GALNAC1, ARHGAP1, ASAH1, CD22, PIK3C2A, EFNA4, F5, TMCC3, EGLN1, ASAH2, PTN, FSTL1, CTRL, CTSC, SFRP1, PABPN1, EDN2, CD48, H2BC21, LCN10, CCL15, EPHA2, ECI2, RNASE1, HDGFL2, IRF2, THBS2, C6, RBL2, TAX1BP3, NPDC1, GNPTG, COL6A3, EIF1AD, MYOM3

Column: JAH3-13-e033544-s001.pdf-6-CA6
Genes (41): FSTL3, STX16, ZAP70, APEX1, LCN2, IL18BP, CAPG, AKR1A1, LAMC2, TFRC, UBE2J2, PBRM1, CHGB, KLK14, PARVA, STMN4, FCGR3B, CCN1, EFNB1, ZNF276, S100A12, TNFSF15, RBM39, STMN2, WFDC1, PCDH10, ECRG4, ILF3, ARHGEF7, COL11A2, HAVCR2, FJX1, LOXL2, NRP1, LRP1B, ELK1, MMP19, CLEC12B, ARHGDIB, OPCML, IL16

Column: JAH3-13-e033544-s001.pdf-7-COL28A1
Genes (14): CSRP3, APOL1, H3C1, PCDHB14, F10, PRSS8, GPI, CXCL14, CLK2, SMC3, ROR2, ROR1, APOD, DNAJB12

Column: JAH3-13-e033544-s001.pdf-8-Unnamed_0
Genes (23): SVEP1, TNFRSF1A, CLSTN3, TMPO, IL18, EFEMP1, PTGDS, ROR2, GDF15, PTEN, OIT3, SERPINA4, IGFALS, SPON1, REG1A, RSPO4, TIMP1, TIMP2, CCN1, TAGLN, HNRNPM, EPHA10, STX16

Column: JAH3-13-e033544-s001.pdf-9-Unnamed_0
Genes (18): LILRA6, QPCTL, ANP32B, TREML4, ADAM17, P4HA2, IGFLR1, RNASE10, RSPO4, CDH3, SERPINA4, TIMP1, B2M, TXNDC11, PARK7, LTBP4, GAS1, EFEMP1

Column: JAH3-13-e033544-s001.pdf-10-Protein_Symbol
Genes (29): TFF2, HDGF, EDA2R, EPHA10, SLC14A2, B2M, MAX, AFM, OIT3, REG1A, EFEMP1, TNFRSF1A, TIMP1, SNRPA, SVEP1, G3BP2, SPON1, IGFLR1, APOE, FOXM1, GDF15, SERPINA4, GAS1, CLSTN3, MXI1, FGF17, TFF3, RSPO4, TMPO

Column: JAH3-13-e033544-s001.pdf-11-IL18
Genes (32): RANBP3, C11orf68, MZB1, CILP, C3, CST3, MPG, VWC2, TIMP2, ERH, SH3BP2, GNPNAT1, GLRX2, FKBP7, ELK3, CLEC4M, LONP1, FAM171B, RMDN1, ST6GAL1, GHR, RBM23, ALKAL2, PAFAH1B2, PTEN, ABHD14A, HNRNPA1, PDIA6, CRK, LY6G6C, SIRPB2, CDH3

Column: JAH3-13-e033544-s001.pdf-12-IL1RL1
Genes (32): CHMP3, TMEM185A, CLEC3B, UNC5B, SPON2, CERT1, CPT1B, PTGDS, AHSP, UTS2B, C1QTNF1, PCDHGA12, ADAM11, QSOX1, IL21R, NECTIN2, TAGLN, TNFRSF1B, SCARF2, CD226, HNRNPA2B1, GABARAPL1, ATP5PF, UBQLN4, YBX1, YWHAB, SRSF6, HNRNPM, PDCD5, FRZB, RBM3, EWSR1

Column: JAH3-13-e033544-s001.pdf-13-PHF3
Genes (31): AKR1A1, PXDN, OSM, WSCD2, MOCS3, DPY30, TRA2B, XCL1, TREM1, TMX3, NT5C2, DUT, KLK13, GMEB2, ARHGAP1, IGFALS, SRSF7, IRF2, HNRNPH1, IFI16, PTK7, EDN2, CILP2, SEPHS1, PARK7, SUMO2, ITPRIPL1, HNRNPDL, VEGFC, LYZ, DDX39B

Column: JAH3-13-e033544-s001.pdf-14-EIF1AD
Genes (29): C6, SMURF1, PCDHGA10, FMR1, TNFSF15, TAX1BP3, PTN, IFNA2, TPM2, NRXN3, ASAH1, PIK3CG, BAMBI, ILF3, NBL1, FOLH1, PCDHB4, AGER, IGFBP2, WFDC2, EPHA7, FJX1, GCNT4, RELT, GAL3ST1, FAM107A, CD59, CCL1, SDF2L1

Column: JAH3-13-e033544-s001.pdf-15-TMCC3
Genes (31): SFRP1, NPDC1, LTBR, TXNDC5, GNPTG, CXCL14, F10, BCL2L10, CETP, EGLN1, ARHGDIB, HDGFL2, IL15RA, KLK6, CACNA2D3, NPS, RNASE6, STAB2, F9, WFDC8, RNASE1, ANXA1, LBP, IMPDH1, IL34, CNTNAP5, COL6A3, EFNA4, STMN2, KIF22, CADM4

Column: JAH3-13-e033544-s001.pdf-16-LTBP4
Genes (32): TFRC, WFDC3, RBM39, EGFR, APEX1, TALDO1, CA4, DEFA5, PRDX3, EPHA2, ASAH2, PCDH10, SMC3, CD93, HYAL1, PABPN1, EFNB1, PSAPL1, CTSH, IGFL3, CD48, CNDP1, NRP1, RETN, PBRM1, STX16, CCN1, LAMC2, VASN, DEPP1, BCL2L1, CSRP3

Column: JAH3-13-e033544-s001.pdf-17-CA6
Genes (16): IL18BP, LOXL2, APPL1, SERPINA7, RPS27A, RECQL, F5, FCGR3B, FSTL3, GSTP1, UBE2J2, TNFRSF4, AP2A2, FAM3B, KLK14, HAVCR2

Column: JAH3-13-e033544-s001.pdf-18-Protein_Symbol
Genes (11): RSPO4, EFEMP1, VSIG10, SERPINA4, ANP32B, QPCTL, ADAM17, TXNDC11, LTBP4, B2M, PARK7

Column: JAH3-13-e033544-s001.pdf-19-Unnamed_0
Genes (13): TFF2, GHR, SCP2D1, PIGR, INHBC, B2M, PTK2B, IGFBP1, SERPINA4, PLA2G2A, CILP2, BCHE, SVEP1

Column: JAH3-13-e033544-s001.pdf-20-Unnamed_0
Genes (30): UBQLN4, MZB1, POFUT2, CETP, CST3, B2M, TIMP1, CDH3, SERPINA4, TNFRSF1B, CLSTN3, EFEMP1, AFM, GDF15, TFF2, SPON1, HDGF, RSPO4, REG1A, CRK, SUMO2, CLEC3B, SVEP1, IFNA2, TNFRSF1A, EPHA10, IGFLR1, TFF3, CILP2, RANBP3

Column: JAH3-13-e033544-s001.pdf-21-MTHFS
Genes (33): PSAPL1, HNRNPH1, CERT1, COL6A3, AK2, PDIA6, SMURF1, FGF17, UBE2E1, RETN, TIMP2, TMPO, EDA2R, PAFAH1B2, NBL1, RELT, PGLYRP2, EPHA7, RTF1, PRELP, PTEN, PTGDS, CHMP3, QSOX1, MAP2K2, NUDT3, FKBP7, LONP1, PDCD5, RPS27A, MESD, SERPINA10, CTSH

Column: JAH3-13-e033544-s001.pdf-22-CD226
Genes (33): WFDC2, TREM1, VSTM4, TXNDC5, TAGLN, CPT1B, DPY30, PPIA, VEGFC, UNC5B, IL18, G3BP2, COL28A1, VWC2, PXDN, FRZB, SUMO3, SCARF2, EPHA2, PARK7, ADAMTSL2, IL15RA, LRPPRC, SFTPC, TPT1, C1QTNF1, GABARAPL1, RBM3, GHR, SPON2, NECTIN2, HNRNPAB, APOF

Column: JAH3-13-e033544-s001.pdf-23-UBE2J2
Genes (12): ILF3, AKR1A1, CKM, PARVA, DUT, CNOT1, NPPB, TAX1BP3, SH3BGRL, FAM3B, INHBC, CA6

Column: JAH3-13-e033544-s001.pdf-24-Unnamed_0
Genes (25): SPOCK2, RTF1, SERPINA3, USE1, VWF, APOE, PTPRU, CD1D, SPG21, PMVK, TF, IGFBP7, BRDT, THBS2, GLRX2, LIF, TNNI3, ADAM30, IL19, ZNF134, NFASC, INS, TMEM119, C3, CPM

Column: JAH3-13-e033544-s001.pdf-25-GH2
Genes (20): LAP3, CANT1, AFM, RHEX, CRLF2, AHSP, MTRF1L, MAMDC2, IGFLR1, CD2, LBP, RIPK2, NXF1, TYK2, REG1A, SNRPA, OLFML3, TNFRSF10B, SERPINA4, SLTM

Column: JAH3-13-e033544-s001.pdf-26-FRZB
Genes (23): PAXIP1, SLITRK1, FGF17, BGN, CNTN4, ENG, IL1R2, NTF3, ZNF264, NPPB, MAX, FSTL1, NT5C2, MANSC4, ANGPT2, RLN3, MCTS1, FNDC4, PLOD2, CLEC4M, ATF6, MAPK12, BCAM

Column: JAH3-13-e033544-s001.pdf-27-SSU72
Genes (22): CPT1B, ADAM12, AGT, SERPINA10, F11, S100A12, TBP, BMP7, BTC, F10, RAET1E, SIGLEC14, HPX, CACNA2D3, MXI1, IGSF3, CFB, VNN2, KNG1, AMIGO2, MST1, SPARCL1

Column: JAH3-13-e033544-s001.pdf-28-CD207
Genes (23): PODXL, PXDNL, KAT2B, THSD7A, HDGF, PARP11, CFD, UBTD2, CHRD, MMP2, RORB, SPATA31D4, TGFBI, ACP2, FBLN1, KLK10, COPS7B, FBXL4, ANGPTL3, GHRL, FAIM, MAPKAPK5, BMP6

Column: JAH3-13-e033544-s001.pdf-29-ELK1
Genes (27): ABL1, TPM2, OSM, KIF22, FGF7, SEMA4D, SUN5, ASL, ITGAL, PBRM1, CCL20, FGFBP3, GPCPD1, MRC2, CXCL12, ZHX1, ITM2A, VSIR, ARRDC3, PSAPL1, RNGTT, DEFB112, UTS2B, VEGFA, DLD, SST, ECH1

Column: JAH3-13-e033544-s001.pdf-30-PAM
Genes (20): LRFN2, CELA2A, POTEM, ZNRF3, ERCC1, PTS, ADAM10, SYTL1, IGFBP3, CUL4B, ASPRV1, IRF2, DYNLT3, MRPL32, PLCG2, TRAPPC3, HNRNPM, PCDHB10, DEFB4A, HMG20A

Column: JAH3-13-e033544-s001.pdf-31-IL18RAP
Genes (25): TTC17, JUN, CDH1, SLC14A2, SAP18, MTX2, NRP1, ITPRIPL1, PTK2B, EPYC, BOC, ADAMTSL2, MAPKAPK3, VSTM2L, DCN, FN1, ANXA1, KLRC1, NFKB1, TNXB, TAC1, CRISP2, ARPP19, EPO, NCR3LG1

Column: JAH3-13-e033544-s001.pdf-32-CDH5
Genes (28): MEP1B, NCR2, LYZ, CD22, YWHAQ, UMOD, TPST2, C6, DIRAS3, TFF2, WIF1, CA10, UNC5D, C1orf56, NOVA1, BIRC3, SH3BP2, SEMA6A, MANF, LRRC32, ACHE, RMDN1, SEMA6B, RAB22A, OLFM2, PSG4, FABP3, ITGB2

Column: JAH3-13-e033544-s001.pdf-33-F8
Genes (24): PFDN5, GAS1, WSCD2, NUDT9, MSLN, CCBE1, RRAS2, IL21R, CAMP, SPOP, FAM163A, BMX, PAPPA2, OLFM1, KRAS, NTRK3, SELE, OXT, KLK13, APPL1, STAB2, TNFSF4, RBM23, ERVV-1

Column: JAH3-13-e033544-s001.pdf-34-EGFR
Genes (24): IFNA2, PSMD4, PPM1A, NECTIN2, PLAU, ABHD14A, ROBO1, ZG16, HNF4A, AGAP2, CLPSL2, HINT2, TEX29, FAAH2, EPHA10, GPC3, GPR107, FAM107A, ROBO2, IFNA6, AMIGO1, ATP1B2, FGF5, SPR

Column: JAH3-13-e033544-s001.pdf-35-BST2
Genes (24): SORBS3, HNRNPA2B1, NDUFAF8, CNTN2, SRSF6, TLR1, PLBD1, OLR1, IGSF8, FKBP14, NRXN3, ICAM3, PLOD3, C1QL2, LCN2, PPT1, ADAM19, CXCL10, RUVBL1, SHISAL2A, PCDH10, NPW, FMR1, MYB

Column: JAH3-13-e033544-s001.pdf-36-FXN
Genes (25): NLGN1, SEMA3G, TNFRSF13C, CTSA, B3GALT6, TBK1, GAL3ST1, IL34, CHRDL2, APOH, PCDHB7, ANKRD27, FOLH1, TMEM132D, TIGAR, DEPP1, CLEC3B, FAM171A1, PLAT, BDP1, CD70, CEND1, PTPN6, QSOX1, ROR1

Column: JAH3-13-e033544-s001.pdf-37-GCNT4
Genes (16): PRDX4, GHR, PSME1, BCL2L1, DCUN1D3, CUEDC2, GMEB2, APLN, DDX39B, AHSG, BCL2L10, KRT72, SELP, SRSF7, CD96, APOC3
